Gene lists read by software from the paper's tables and supplementary files (Rummagene). Names were converted to human gene symbols, whatever the organism studied; row order is not kept.

Genes (70): MYOCD, KCNH2, LRIG1, CEP68, PPFIA4, GTF2I, KIF3C, SLC35F1, SCN10A, KDM1B, SSPN, SYNE2, SMAD7, THRB, OPN1SW, MBD5, KCND3, CDKN1A, CAV1, C1orf185, ZNF462, ARHGAP10, CREB5, ARMH3, CASQ2, UBE4B, ATXN1, PHLDB2, GJA5, SLC9B1, AOPEP, LRMDA, UST, GOPC, PAK2, KCNJ5, SNRNP27, NEURL1, HAND2, SUN1, ZFHX3, RPS2, DGKB, TTN, DNAH10, TBX5, ASAH1, PSMB7, MYH7, WDR1, TUBA8, PTK2, KCNN2, NACA, CAND2, MAPT, AKAP6, CASZ1, REEP3, COG5, SYNPO2L, BEST3, USP3, NUCKS1, IGF1R, SPATS2L, CAMK2D, NAV2, GNB4, PKP2
Column: mmc1.docx-3-Table_S4_104_SNPs_and_effect_sizes_for_atrial_fibrillation_8

Paper: PMC12172999
